Paper: PMC11148859
Source: Rummagene, which extracts columns of genes from supplementary tables. Genes are given as human symbols even where the study used another organism, and not in the table's order.

Column: mmc1.pdf-1-HLA-II_genes; mmc2.pdf-163-HLA-II_genes
Genes (13): HLA-DQB1, HLA-DQA1, HLA-DQA2, HLA-DPB1, HLA-DRB3, HLA-DRB5, HLA-DQB2, HLA-DRB1, HLA-DRB4, HLA-DRA, HLA-DOA, HLA-DOB, HLA-DPA1
